Gene lists read by software from the paper's tables and supplementary files (Rummagene). Names were converted to human gene symbols, whatever the organism studied; row order is not kept.

Genes (40): LGI4, ITGA5, TET1, SCO2, TULP3, FXYD1, NHLRC1, TCTN1, DTX1, MYOM1, ZNF600, CPAMD8, FZD5, SPARC, LAG3, UFSP1, ADGRA1, HIC1, TRARG1, CKLF, CLDN15, CLDN6, TNFRSF12A, SLFN12, GRIK2, CNTNAP1, COL21A1, FOXI2, CCR10, REXO1, ACVRL1, COL1A2, ZNF496, TVP23A, TYMP, ITPRIPL2, TK2, PLEKHH3, G0S2, FXYD7
Column: pgen.1001369.s014.xls-CD24_prom_Met-Gene_symbol

Genes (113): TBX2, ZEB2, SIM1, TRAF3IP2, CORO2A, NPHP4, SCARF2, KCNQ1, ACOT7, CHD5, PARVB, CNNM4, ARHGEF10L, TNFRSF10C, CDC42BPB, SAXO4, ENDOD1, ADAM33, KCNIP4, PNPLA7, OPA3, GPRC5B, CCDC88C, ACSF2, RECQL5, TMEM129, F10, NHERF1, FMNL1, FTCD, SIRT2, EBF2, RASIP1, UNKL, TBC1D24, PEAR1, RSRC1, HSPA12B, ROR1, FNDC1, BCAT1, RAB31, HOXD3, SLC29A3, WWC1, SLC29A4, NHSL3, JMY, CFAP65, ZFYVE21, TRAM2, C1orf174, SIPA1, KCNQ2, SIX2, GAREM1, LONP1, COLEC12, HLX, CACNA1D, SHANK1, PNPLA2, ZMYND10, LRRC24, TSPEAR, PACS2, GLO1, HHIPL1, PRKN, MEDAG, DCHS1, COL5A1, ADORA2B, WIPF3, CHST8, NIPAL3, KLF5, C1QL4, SEMA5B, KIF26A, ADCY4, DNM1, GPT, ISLR2, CUL4A, FXYD1, LRRN4, NXPH4, OAZ1, TMEM143, SLC49A3, KRT19, CMIP, SLC35D4, TLR9, COL4A2, MAPK13, TAFA5, PTPRN2, SZRD1, ADGRA2, PIP5K1C, INSM1, SLC2A11, LRRC14, MUC4, SOX9, NRGN, MYL5, MYO1D, ADRA1B, MTCL2, SAC3D1
Column: pgen.1001369.s014.xls-CD44_body_Met-Gene_symbol

Genes (99): IQCC, CSMD1, ZNF414, ADM, HOXA10, GPR135, RASSF1, HSPB9, SPATA32, HOXA6, GRK3, RPL36, PTPRE, PCNA, TC2N, GPRC5A, MYCBP2, MUC20, ZNF136, MTMR7, NOS1, NEO1, TARDBP, NBL1, IFT140, CCDC106, TTC7A, PHIP, GAL, GBX1, AMPD3, SF3A2, WRAP73, ARHGAP20, KCNG1, EN1, IL36R, GAMT, CHAD, RPS6KA4, SLC33A2, EBF3, DAZAP1, PRKCD, KAT2A, AGAP2, DCDC2B, SHMT2, IRX2, FBXO34, PRR19, GATA3, SFMBT2, HOXD4, KY, CNOT8, SYT8, EDN1, TOX2, SOX10, KRT7, BCL7A, R3HCC1, VSIR, WDR6, PROM2, HOXA5, CDC50B, KRT15, PPARA, EDN2, CRACR2B, SALL1, ANP32E, BPNT2, GPR37, HAGHL, FXYD7, CLIP4, ZNF581, KPNB1, HOXD3, SLC35E1, PRMT2IP, PHLDA2, EIF5A, HOXA7, CCDC78, FZD1, KCTD3, KLF4, CRAMP1, SRRT, SLC40A1, ZNF503, PLEKHJ1, RHPN1, HTRA4, PITX2
Column: pgen.1001369.s014.xls-CD44_prom_Met-Gene_symbol

Genes (56): SH3RF2, KRT7, CPAMD8, RHPN1, CNTNAP1, COL4A2, EPS8L1, PROM2, EDN2, BPNT2, KRT15, SERPINH1, DCHS1, GATA3, NBL1, EBF3, ZEB2, HIC1, HSPA12B, ZNF503, KRT19, ACSF2, MUC4, SOX10, FNDC1, PEAR1, ITGA5, LGI4, LMNTD2, COL5A1, LAG3, NHSL3, PTPRF, VWA1, MEDAG, CRACR2B, RHBDL3, COL1A2, SPARC, ACVRL1, PRKCZ, TBX2, MNMIP1, VSIR, HLX, SOX9, KLF5, SIX2, TRAM2, RAP1GAP2, CASZ1, ACHE, EDN1, WWC1, NHERF1, PPP1R13L
Column: pgen.1001369.s014.xls-DMR_and_K27-Symbol

Genes (115): USP30, SOX17, STAT3, SOX10, MMP24, MMP14, MAG, PZP, MMP9, HES6, IGFBP6, ITGB8, SPI1, TLL1, CXCR3, GRK2, CDK6, COL4A4, POC1A, MMP12, AGTR2, ARX, PDGFD, HAND1, NGF, IGFBP5, A2M, EGR1, SMAD3, TFAP4, MMP16, PAX3, ADAMTS1, SP3, IRF1, EGR3, MMP8, CREB1, ITGB1, MMP2, CD44, PROX1, MMP26, ATG4D, ZNHIT3, ZNF410, CD36, SEC11C, C2, COL1A1, DLX2, HOXA2, IL1RAP, BMP1, FLT4, GLG1, USP36, LAMC2, SHH, JUN, APP, SLC35E3, NRCAM, RNPEPL1, ALKBH7, COL4A2, FLI1, ETV4, SRF, MMP15, KNG1, IRF8, MMP13, MMP17, COL4A1, STAT1, SMAD4, ADAM12, BMP4, SCD, PF4, BMP5, TCF3, RUNX2, PAX5, ITGAM, ETS1, PAX9, IGFBP3, MITF, ITGAV, DPP4, COL1A2, LAMC3, TMPRSS11E, BRD8, CD68, OR10J5, HABP2, USP26, GHITM, HIF1A, SP1, TLE3, CPB2, NRBF2, ETV5, CCN2, MYOD1, RUNX1T1, GATA1, IRF2, DKK1, SAP30L, PPARG
Column: pgen.1001369.s011.xls-CD44high_interactome_objects-CD44High_K27
Caption: the genes differentially expressed between CD24+ and CD44+ cells and differentially enriched for K27 (**Table S4**)  Summary of GeneGo pathway, network, and interactome analysis for Table S3. The file contains multiple worksheets. Legend is the same as that of Table S2.(0.54 MB XLS)  Click here for additional data file

Genes (1210): SMO, CDKN1A, HEBP1, HPSE, PLCL1, RRAGD, PRICKLE4, NBPF1, ZNF250, TK2, CLCF1, BTBD6, EIF5A2, CACNA2D2, CHMP6, PIGS, EPS8, POLE4, RGS16, TEX30, FAM78B, POMK, HS3ST1, TUBB6, OTULINL, S100A6, SLCO2A1, PPP1R9B, GSTM3, QSOX1, ABCA5, SQOR, IFI30, MATN2, RAB29, NPY1R, CNKSR3, IKZF5, TEAD1, FBN2, SPATA18, TOMM34, EPB41L5, ZNRD2, SAMD12, MEPCE, GCOM1, C2CD2L, GADL1, CD83, CCDC167, BAHCC1, SLC7A6, USP43, ERCC6, SLC38A3, PIK3IP1, KAZALD1, ZFP37, NUDT4, ZBTB21, MCMDC2, FUCA2, C6orf118, KDR, CAMK1D, GATM, EFS, LTBP2, NMRAL1, ZNF839, L3MBTL2, GNG12, ZNF415, HERC5, VOPP1, TMOD2, IL15, LRRK1, FBXO3, ERO1B, TGFB2, MPLKIP, TPRKB, ITGA5, FRG1, CSK, MUL1, EXOSC3, UNC5C, ZNF460, ZNF740, NOC3L, TTLL7, EML5, ANXA4, ZNF503, TRIM47, CEBPD, ZNF343, MET, XYLT1, FASTK, ITGB4, HSPA4L, SLC30A4, JAK1, LY75, MLLT3, CACNB3, TRIM2, EFCAB13, TIPE1, TNK1, TMEM263, SIAH2, CCDC14, MAST4, LYST, MICU3, MAPK4, RUNDC3B, RAB6B, IRF8, PRTG, BACH1, TMEM170B, FAM13C, F2R, RNF32, DDAH1, TIGAR, PLPPR2, ANTKMT, SLC48A1, ZNF521, PPP1R3D, DTX3, TANGO2, COTL1, JUNB, EPB41, TBC1D9, ZNF132, MAN2B2, MGLL, SSH3, LRCH1, TNFAIP3, ITPR1, AKAP9, MXRA5, CTDSPL, NBPF3, NPDC1, ELK3, ODC1, OAF, SGPP1, KLF16, NDUFA10, CCDC102A, MDFI, SH3BP5, FAM110C, PDLIM1, PTCH2, RXRB, HLA-C, NT5E, GCLC, NR4A2, KCNK2, TRPM4, TMEM117, TMSB10, ZNF7, USF1, AK7, MAGI2, SPA17, PFKP, HLA-A, GPR137B, RNF115, LETM2, MARK4, TGFB1, SNAPC2, ALDH1L1, CDPF1, WWTR1, GPRC5C, SLC22A5, NIPAL1, TAGLN2, HSPA1L, BTG2, TAMM41, CNTFR, AEBP1, SYTL4, FIP1L1, ANKRD53, HSDL1, TTLL9, IQCB1, MAP3K8, TSPYL5, CPEB2, HIGD1A, PDE8A, GUCY1B1, FAM217B, GOLM1, ETS1, PALM2AKAP2, BCL3, RNF123, EFNA5, CXCL16, TARBP1, HPGD, ADAMTS9, GCAT, HEMK1, LMAN2, FNBP1, CRYL1, SLC25A39, IFFO2, DDIT4L, PSMC1, ZCWPW1, PPM1J, ZNF318, IDUA, SMYD2, TSPO, SLC22A17, RNF125, RNF26, RMC1, DDHD2, KCND2, BHLHE41, PIP5K1B, PLEKHA2, CD302, PIK3AP1, CHST2, GDPD5, BFSP1, TBX3, FUT4, HNRNPR, NDUFA3, TMEM123, KCNK1, ISG15, PHLDA3, RYBP, CDYL2, EZR, ERRFI1, SUMO3, LENG1, EPB41L4A, CCDC57, RUNX2, STAC2, HLA-B, TGFB1I1, CCDC50, AUTS2, MOCOS, ZRANB2, RNF180, GRK4, LEKR1, NPR1, RHOBTB3, AK5, SEPTIN8, KBTBD11, PWWP2B, ZNF467, SPAG4, RNF207, GPD1L, UBE2Q2, PFKFB3, CLIC6, BMP2, CLIC5, FNDC4, PMP22, ZMYND11, DUSP18, SLC1A4, HERC3, MX1, PLAAT1, RHOD, LPGAT1, MARCHF3, XAB2, TLE2, B2M, GNAO1, EPSTI1, ACCS, TRPC6, DYRK3, RASD1, HMOX2, BCOR, SLC16A10, NEK3, IFIH1, DDX60L, BLMH, CPQ, LAMA3, KLHDC1, PPP1R2, FAM133B, CXCL1, EXO5, DUSP4, HFE, GCDH, RGMB, ZNF718, EFNA1, SEPTIN11, TNFRSF10A, GPR150, RHOBTB1, BLVRA, LBX2, DGKH, PARD3B, PDE8B, ADORA1, ATP7B, TOMM6, CFAP299, ZNF703, GPR135, MIEF1, IRX3, C20orf96, ERICH1, PXK, B3GNT5, TRAPPC3, TAOK2, SCO2, PRIMA1, FKBP4, GRK3, HSBP1, LETM1, NEGR1, CLDN23, PDLIM7, AMOTL2, SFXN3, PVR, TCHP, ACO1, NAA38, STK4, VPS26B, BBS5, PURA, INPP1, SPEF2, NFIA, ENDOD1, TANC1, SFMBT2, ABLIM2, ETV7, CGAS, RARRES1, RAMP2, HSPA6, URM1, SYNJ2, ZNF141, TRADD, COL6A1, MEGF8, MAFB, GNAI1, PLAU, OVCA2, IGFBP3, SPR, ZNF324B, PAPLN, TTC22, ATF4, RFC1, TNRC18, CIAO2B, TRMT61A, CCDC85A, ZDHHC14, ZNF284, NECAP2, FLVCR2, ZC3HAV1, SEC14L2, ABHD6, PRR14, EHD3, FXYD5, AAAS, GPR161, SMCHD1, PTGES2, BCL2L2, TRIM44, HES1, DCAF4, AMOTL1, MLF1, PPM1L, POLR3GL, BCL9, CHDH, SLC35G2, PSMB8, SLC43A1, CCDC93, SNAP91, SLC12A2, C1orf53, FAM241A, SLC22A4, BAMBI, MTURN, PYCARD, TFEB, TENT5A, N4BP2L1, SCML2, RGS19, PPP3CA, DACT1, TMEM229B, SMAD6, PLEKHH3, HTRA2, DUSP15, CYB5D1, BIK, SLC35F2, KANK1, FIGNL1, RHOU, SLC37A2, UBASH3B, GLI4, GPATCH2L, STX16, EPHA2, SNX18, PDZD8, PGM5, TEX261, RELL1, RCC2, ARVCF, METAP1D, KIAA1191, MYORG, TAF8, SNED1, RHOB, THRA, SETD7, LRAT, HM13, ANXA11, EFEMP1, ARHGAP10, ANKRD35, MAPKAPK3, INSR, RNF150, ENOX1, PSTPIP2, MID2, SPATA2L, DCLRE1C, ZNF382, PTGR3, CD47, SEMA7A, CRTC3, IL1RAP, SUGCT, VSIR, PLA2R1, LRATD1, MED11, PPT2, ADGRB2, BOC, MN1, NXPH3, ADAMTS1, NR4A3, CCNA1, TEAD4, DYNC1H1, ITPRIPL2, PLP2, ASAP3, LIN9, WDR73, RAB20, GABRB2, SHB, PDK4, KCND3, PXYLP1, MLKL, BCAM, FAF1, MTA2, PROSER3, RBM28, C1QTNF1, BMERB1, C1orf159, YAF2, APBB1, SLC1A1, STOML1, KCTD1, GRK5, NDUFV1, CES2, HEG1, CPD, BAD, SOX4, NPAS2, SELENOK, DSP, ATP23, ZNF229, ZNF777, PGM2, POLR1G, PARP16, PCGF2, SMARCA2, EDNRB, EEF1AKMT3, GPX7, GPR180, KLF3, ERICH5, PCED1A, GLRX2, COA3, NLRC5, NINJ1, SIAE, ITGA2, ARF5, HBEGF, NRP1, ZNF441, EFHD1, SYT17, TBC1D15, TWF2, ARHGAP21, FBXL6, TLNRD1, NOP14, SIRPA, SPRY2, TET2, PAQR3, VIM, MICA, BACH2, FAM43A, OSBPL6, TOMM5, NUDT18, PRKCH, METTL1, COL4A3, FKBP9, FZD8, ATG101, CKLF, PPP1R13B, GHR, MTARC2, KIT, AOX1, MT1F, VPS16, RILPL2, ZSCAN9, YWHAQ, LDLRAD4, APLP2, COMMD9, PSMB3, PTPA, SNTB1, TENT5C, WLS, KIF1C, ZNF543, COLGALT2, MRPS15, STAT1, SGK1, LRP12, JDP2, ZNF563, LRRK2, MDK, POLR3C, CYTH3, LHFPL6, ANKRD6, SLC16A9, RAB31, EFHD2, ZNF32, RDH10, ODF2, PHPT1, AMIGO2, CACHD1, PRPS2, VDR, MARCKS, DNAAF1, RREB1, GMPR, WDR86, SCCPDH, GGT7, PHETA1, ZC3H12A, SHQ1, ZFP3, SLC52A2, OXCT1, PPP1R1B, SLC4A4, SLC24A3, XYLT2, EAF2, ST8SIA1, GCC1, ANXA3, ADHFE1, ULBP3, ATP2B4, RBP7, FBLN5, COMMD3, XPNPEP1, FAM184A, BMAL2, COL19A1, RNF130, STOX2, TMEM51, HSPA12A, GSN, AUP1, TTC38, ZNF2, NCAM1, RRP9, KITLG, PRICKLE1, LAMB1, TMEM171, ARAP2, ATG16L2, ARSA, NUDT4B, LRPAP1, RAMAC, CLMN, NR2F2, NCAPD3, RNF152, LURAP1L, DBNDD2, INCA1, CPE, SLC43A2, GSE1, P4HA2, CNNM2, SLC35C1, ANPEP, CDK6, CA2, COL6A2, PDLIM3, GPRC5B, CDC37, MLST8, ASXL1, DGCR6, A4GALT, PKM, DYNC1I1, ATF3, ANP32A, FAM120B, ACP1, STAM2, NDRG1, NEIL1, SFPQ, MERTK, SPON1, GOLGA8B, BMP4, GYG1, GUK1, PIGP, DOK5, STIM1, EGR1, IFT43, VPS13C, RNFT1, ARHGAP31, IRX5, NRK, NR1H2, PSEN2, SEC14L1, MTSS1, SLCO5A1, IL7, PTCH1, CNTD1, AIFM2, HSPA1A, CDK5, SPSB1, MICAL3, ADGRL1, PPFIBP2, GSAP, TLR2, ADAMTS17, UBE2D4, PPP1R3C, REEP4, SCD5, ARMH4, ASNS, OSMR, TXN2, TMEM62, HENMT1, AK8, ANXA2, MACROH2A1, YIF1A, NPAS3, MAPK13, LGALS3, GSDME, GRPEL1, ZNF823, R3HDM4, SPIRE1, TOP3B, TICAM1, HAS3, PELI2, PSMB6, GFER, ENTPD7, KRT7, POLE2, IMPDH1, GPC2, ATP6V0D1, MACROH2A2, RPL26L1, SRSF12, GPR39, FAM53B, SPHK1, NICOL1, CADM4, SLC10A7, RASD2, SQSTM1, TRAPPC1, ECHDC2, NIPAL2, ENTPD4, CATSPERD, CAMK2D, MANEAL, GFOD1, COL27A1, CADPS2, GNB2, CRIP2, LRRC8C, SERPINB8, EVA1C, DNPH1, LIMCH1, PLEKHG1, CSF1, PDZD7, PYGO1, DCLK2, COX8A, CCDC170, STEAP1, TGFB3, SLC39A7, TGFBR3, TAOK3, SLC39A8, ZSCAN2, TEX264, CHCHD10, CNTLN, ZNF763, SCARA3, FOS, ANAPC15, CHCHD6, IL15RA, SBF1, LRRC58, ZDBF2, UBTD1, ABCC4, RASGEF1B, PPIC, HSPB1, PER3, PIP5K1A, DUSP3, POLRMT, SOAT1, LOX, QPCT, BACE2, STX11, LCORL, MSRB3, SUSD1, RGS9BP, ZC3H12C, ARHGEF26, GALNT3, PLA2G7, PRR16, SERPINB6, DLL1, PLEKHF2, ALCAM, REV3L, TTPA, FOSB, TGFA, ZFHX3, FAM111B, SERTAD4, FBN1, CARD10, ZNF792, CAMK2N1, SERHL2, SLCO4C1, PYM1, LZTFL1, LRRFIP1, PITX3, WNT5A, PLEKHH2, HAAO, MACROD2, TMEM154, CAMTA2, CYP7B1, METTL24, MPHOSPH6, MT1X, GNA14, SLC16A13, PTGER3, NELFB, IL17D, EGFR, FAM181B, SERP2, LRRC34, IMP3, COL4A4, NR4A1, ULK2, SLC43A3, SOWAHB, ATP6V0E2, NTN4, FBXL8, ATRN, ZNF436, SMAD7, RPL7, PPFIA3, EFNB2, ITPR3, ZPR1, LRP2, ANKRD27, SIGMAR1, DBNL, TOP1, CDC42EP2, ARF1, EMID1, SPACA9, ANXA6, MFSD1, SLC6A20, LITAF, CDKN1C, SH2D4A, PARD3, ZNF440, PHC2, SCP2, NR3C2, BAHD1, SETBP1, SMARCD1, ITGA3, SLC66A2, ZCCHC3, E2F6, NRG2, SUSD4, AMDHD1, ZNF595, ZNF514, OAS3, HOMEZ, SGK3, TMEM266, MELTF, PLCG2, STBD1, GCH1, ZFP41, CDKN2C, ZNF22, ZNF555, RAB11FIP3, TNIK, FANK1, PM20D2, SLC31A2, ZNF276, LGALS8, PDZRN3, FAS, PTPN18, AHNAK, MARCHF9, PTGER4, ABR, ELOVL7, SH2D5, TBC1D1, URB1, EXPH5, P2RY1, SLC2A13, CAMK2N2, RNF126, GPR68, SLFN12, NR6A1, VPS9D1, RASGRP1, GPR37, TJP1, HOXA1, MEIG1, ABTB3, EIF4G3, LRRC1, STAC, HPCAL1, SEMA6C, PMEPA1, TSPAN5, NGDN, LMF1, CYP27A1, L3MBTL4, EZH1, GSTM4, ARHGEF17, RAB40C, PLD1, ABHD11, MIDEAS, GEMIN6, GUCY1A1, SNX10, NAV1, JOSD2, WNK2, ANGPTL4, IFIT5, GALNT16, TFCP2L1, ARFGAP3, NFKB2, CNTROB, UBE2M, PSMB9, NPNT, USP3, JAM2, PTGFR, LONP1, MXI1, ZHX1, BATF3, NDRG2, PCDHGC3, ZHX2, SUDS3, E2F8, CNNM1, TRIM25, ZFYVE27, KCNC4, SH3PXD2A, ADPRH, ADAM15, CRAT, WWOX, F3, ZNF669, NOTCH2, MAN1A1, ST3GAL5, PCDHAC2, ADCK5, NR3C1, SULF2, FUCA1, ETNPPL, MEF2C, DHX40, TSHZ2, KCTD12, GIPC2, CCDC38, PSMD1, ACSF2, KMT5A, MAP3K1, KCNK6, TASOR2, ERBB4, ZBTB10, VLDLR, NMNAT3, GPR27, C1orf115, CAPN2, SLC35F6, NFIB, CYP1B1, TMEM63A, PAOX, SLC46A3, MATCAP2, GYPC, IGFBP6, KLHL22, CELSR2, PPP1R13L, PRELID2, DOK1, CTDSP2, PLCL2, GAL3ST4, SAMD4A, PFN4, ALDH5A1, MARK3, PDIA5, ST3GAL1, ACAT1, ITPKB, AGRN, OSBPL3, PPARGC1B, TGDS, PKMYT1, KIAA0040, SMOX, LAMA4, ARRB1, IER5L, TMEM65, MCC, KLHL36, ANKRD13A, PIGH, HID1, PRSS23, LIN54, OTULIN, DAAM2, DUSP7, HEY2, ADORA2B, AQP11, CANT1, ME3, OBI1, RIN3, ACADSB, URI1, CLSTN3, WRAP73, RSPH4A, RALB, CMTM8, RIOK2, CD44, EVA1A, DNAAF11, BIN3, KLF5, RING1, MAPKAPK2, ETHE1, FAM20A, SNX24, ATXN1, LPAR1, TBC1D14, MECR, RPF1, ZBTB16, DTNBP1, ZBTB7A, GLI3, CD9, TCEA3, SRCAP, B3GALNT1, DCBLD1, NADK2, VAC14, FRMD3, COL9A2, TUBB2B, UPF1, TNFRSF11B, SMAD3, B3GNT9, SLFN11, INKA1, ABAT, SEMA3C, ZNF800, IL20RA, ABTB2, ADRB2, MAP3K6, MEIS1, PPP3CC, IL17RA, CCNO, GPR137, IGFBP7, ZMYND15, PRKCE
Column: pgen.1001369.s012.xls-1_B-K4-K4-Gene_symbol
Caption: and neither based on their enrichment for K4 and K27 marks (Figure 5A and **Table S5**)  List of genes affected by chromatin pattern changes. The file contains multiple worksheets. Genes showing specific chromatin pattern changes in hESC, CD44+ and CD24+ cells as described in Figure 5B. (A) Biv-K4-K4 (in hESC, CD44+ and CD24+, respectively), (B) Biv-K4-Biv, (C) Biv-K4-K27, (D) Biv-Biv-K4, (E) Biv-K27-K4, (F) Biv-Biv-Biv, (G) Biv-K27-K27. Gene symbol, RefSeq ID, gene description, and chromosomal location are indicated.(0.30 MB XLS)  Click here for additional data file

Genes (123): SAMD5, CDO1, ZFHX4, EPAS1, DPF3, FOXC2, SEMA6D, FAM162B, GSC, MOXD1, MITF, CEMIP, MED31, GSX2, SOX7, ADAM19, SHMT2, RHBDL3, NT5C1A, MACF1, PRDM6, S1PR1, RFTN1, ADM, PXDN, UMPS, DPYSL4, ZFPM2, SLC1A2, B4GALNT3, SNX19, DBX2, ADAMTS8, HSD17B10, TRIM9, CHRNA7, CDH2, ABCG4, NKAIN3, HES7, EPB41L3, OSR1, CAMK4, PUS3, ARHGAP20, SLC35F1, MAN1C1, FHOD3, NTRK3, OXR1, ARHGEF7, VIPR2, CHL1, MMP25, AFAP1L1, RSRC1, PDE3B, HLX, MCOLN2, POPDC1, PNMA2, FLT1, MINAR1, MYO10, ASTN1, BEND6, C14orf132, ESS2, B3GAT2, COL4A2, NPM3, CITED1, GREM2, CHST11, ADAMTS5, EGR2, PCDH7, COL4A1, ZNF804A, ADCY5, COL12A1, FKBP1A, ADGRB3, HS3ST3B1, CACNB4, CCSAP, EPHA4, ZNF518B, NKX3-1, TSPAN31, RORB, C17orf100, RSPO3, TMEM243, ST6GAL2, HOXD1, ICOSLG, CDKN2B, FGF12, HOXC9, PODN, PCDHAC1, GJB2, ST8SIA4, LEF1, STK32A, ASIC1, ZEB1, SCUBE3, ELMOD1, SCFD2, TMEM38B, TTF1, CTHRC1, LBH, HS3ST3A1, SLC35G1, TSLP, SP5, EGFLAM, EBF2, SNAI2, KIF26B
Column: pgen.1001369.s012.xls-2_Biv-K4-Biv-Gene_symbol

Genes (216): TACR1, PDZD4, BNC1, OLFM1, FMN2, SFRP2, GRID1, KNDC1, PRKG1, SOBP, ADAMTS15, PCOLCE2, BMP6, CH25H, PIK3CD, ITGA4, EPDR1, RAI2, NR2F1, SLC22A3, SHE, MYOCD, CHRD, NRXN2, CPVL, PCDH19, SIX1, LRRC4B, DLK2, SVEP1, LRFN5, PPP1R16B, FAM163A, MRPS22, BCL11B, TMEM59L, NKD1, GALNTL6, PLXNC1, COL5A1, GABRA2, CCDC184, PLPPR4, MSC, SYPL2, MPP2, BMP7, OXTR, HTR7, INSM2, CACNA1G, PRUNE2, FGF10, ADRA2A, CNIH3, CDH23, LAYN, GRIA4, HPCAL4, SFRP4, FLRT2, NTRK1, NPPC, C3orf70, ITGA8, CHN2, DLK1, VASH1, NGFR, BAALC, CCND2, RPS6KA3, ETV5, GUCY1A2, BHLHE22, PEAR1, MAB21L1, COL15A1, CCKBR, GDF10, ADAM33, SALL1, MAP6, RSPO1, MME, SLC6A4, DDX25, FAM78A, PLXNA4, EMILIN2, DLGAP4, FZD10, CNRIP1, KCNA6, ST8SIA2, KCNA1, DKK2, GRM7, RXFP3, NTF3, RGS22, ICAM5, ASXL3, INSRR, FNDC1, LGR5, NSG1, SELENOV, ATOH8, FXYD6, ADGRA2, TBX18, PRDM8, CCBE1, FAM43B, GFRA2, ISM2, COL25A1, RNF212, CACNA1C, ABCB4, IGSF9B, APBB1IP, MDGA1, PCDH20, TMEM130, SEMA5B, CDH11, PPFIA2, FHL1, ZEB2, PTGDR, NGF, PTPRS, SH3RF3, BMPER, TWIST1, RGS17, STK32B, SYT2, PDE10A, IRX4, ELFN2, FOXQ1, ESYT3, SNCA, HEYL, ADAMTSL3, ITGA11, SPOCK1, COL1A1, MAPT, EGFL6, FAT4, FGFR3, CDC20B, TENM4, SLITRK3, COL5A3, TAC1, KIAA1614, GFRA1, PALM2AKAP2, B4GALNT1, COL14A1, ALX4, AMPH, HHIP, TLL1, SSTR2, PTPRM, GREM1, CPXM1, KCNK15, OSR2, RELN, HTR1B, EMX2, PIANP, DKK3, MGARP, MIXL1, TLL2, DNAL4, PRRX1, WNT11, TRIM36, RYR3, NRP2, ASPHD2, HPSE2, KL, MEOX2, SMOC2, MAP1A, UNC5B, RNF157, ILDR2, CYP26B1, ROBO2, DOCK10, PID1, ANXA2R, DGKI, COL13A1, TSHZ3, TDRD10, KCNB2, TMEM215, NPHP4, WNT2, SLC35D3, NKX2-8, HAND2, NID2, NID1
Column: pgen.1001369.s012.xls-3_Biv-K4-K27-Gene_symbol

Genes (31): SCRN2, CADM1, OVOL2, DPH1, VAX2, FOXC1, RIMKLA, CHD7, DACH1, PCDHB1, TFAP2A, MINDY3, PPIE, XKR6, BMP1, TFAP2C, RNF39, EDN1, NOL4, TRIM28, PAQR4, NAV2, SRP68, BTC, ACTR5, ZNF232, HTATIP2, SCN3B, ANKRD29, MYCL, ENTREP1
Column: pgen.1001369.s012.xls-4_Biv-Biv-K4-Gene_symbol

Genes (30): TMEM61, PGCKA1, PTCHD1, LRRC26, WNK4, SLC34A2, EPS8L1, OVOL1, IRX1, SLC15A1, SPHKAP, MYO5B, RTN4RL1, CARTPT, TSPAN33, BSPRY, HS3ST4, CNTN5, TTYH1, SRCIN1, FAM3B, GATA3, SCNN1G, SGPP2, SYT9, MYH14, TNFRSF11A, CACNG4, LTF, SYK
Column: pgen.1001369.s012.xls-5_Biv-K27-K4-Gene_symbol

Genes (41): GPC5, SYT10, PITX2, OTX1, WNT3, PCGF1, FLI1, SIX3, KCTD8, RFX6, PCDH17, PROX1, ULBP1, SH3GL2, DLX2, KCNA3, ADAP2, ZKSCAN7, NEUROG2, GBX2, LUZP2, PCDH10, BMP3, CYB5R4, GAD1, NALF1, MEGF11, PPP1R14C, RNF128, INPP4B, AATF, CYP1A1, ZFYVE28, LHX4, ACSF3, UCP1, ALKAL1, PTHLH, IRS4, GATA6, SLC24A4
Column: pgen.1001369.s012.xls-6_Biv-Biv-Biv-Gene_symbol

Genes (284): FOXD1, WIF1, TLX3, VGF, GATA4, GABBR2, TMEM179, SOX21, NPPB, CDX2, NOTO, PAX5, NAT16, VSX2, CFAP65, BTBD17, DNAAF3, TAL1, GAD2, PAX9, ACTC1, SHD, CNTNAP5, MAST1, ZACN, CUX2, HOXD11, GRM3, VENTX, NKX2-6, C10orf53, IGSF21, KCNK12, PRAC2, HS3ST2, CALCA, PAX6, CIMIP2C, DBX1, TRPC5, TSPEAR, ACAN, HTR4, GATA5, NOS1, FOXI2, EIF4E1B, CHD5, DNER, CAMK1G, HOXC11, TOX2, LHX9, COL9A1, PRPH, CALCB, FSTL4, NKX2-2, FOXB2, TAFA5, PRKCG, HTR2C, SPAG6, CYP26C1, MAL, SHH, SHISA3, GPR158, SLC7A14, ZMAT4, HMX2, GRIN2B, PCDH8, ISL2, SP8, KLHL1, SLC18A2, DPYSL5, TMEFF2, HAND1, SIX6, NCAN, UNC5A, RPRML, BARHL2, VAX1, USH1G, CNPY1, GATA2, NPAS1, HBM, POU3F1, CACNG2, CACNA1E, CCDC3, C14orf39, GPR4, DLX1, XKR7, KCNH7, LY6H, OPRD1, SERTM1, RAX, FOXD3, FADS6, SOX14, ADRA1A, VSX1, OLIG2, KCNJ6, HCK, PDE4A, HOXD9, FOXN4, NEUROD2, VSTM2A, OTP, GALR2, NKX2-5, HCRTR2, PRMT8, LHX3, ZNF804B, AMER3, TLX1, TLX2, SKOR1, KCNC1, WSCD1, HNF1B, TNFSF9, CDH22, DAB1, DGKG, EOMES, MATK, CACNA1B, HMX3, NPHS2, C1orf94, PTPRT, NKX2-1, MAOB, CNGA3, LRRTM3, NMBR, CSMD3, ADCYAP1, CDX4, NEUROD1, SLC32A1, RNF220, ZFR2, SLC12A5, CDHR1, SALL3, HCRT, SRRM4, GPR101, PRLHR, LHFPL3, CRYBA2, SORCS3, PHOX2A, CACNG3, RTBDN, CDK5R2, MARCHF11, TMEM255A, WNT16, GRIK2, DSCAM, SYT6, TRH, NEUROG3, ADAMTS20, OTOP2, SLC17A6, SGCZ, SLC30A2, RFX4, MAP7D2, DLX6, FOXG1, HTR1A, TERT, ZIC5, ACTN2, HOXB13, GALNT14, ASIC2, NKX2-3, ESAM, KCNH5, RIMS4, GPR26, SLC30A3, DRD1, LMO1, OTOP3, OTX2, KCNH4, TBXT, ANKRD34B, GSX1, MYF6, CD8A, LGI3, PLD5, APC2, RPH3A, NEFM, NXPH1, ADGRA1, SOX17, GRIN3A, ZIC4, DMRT1, SLITRK2, WT1, ATP1A3, HOXC13, INSM1, ALKAL2, LHX1, POU4F2, CASR, ATP8A2, HBA2, PAX7, HTR5A, EPHA5, GJD2, CARMIL2, NPTX1, C11orf87, SLC6A3, TMEM132E, INA, CA10, CNTN2, TMEM196, MTNR1A, TBX20, EVX1, LHX2, SCTR, NRXN1, DMRT3, EPHA10, ZIC2, PRDM12, IGFBPL1, CHAT, NALF2, OLIG3, CYP26A1, KCNK17, MYOD1, CBLN1, TCF21, KCNC2, SST, ISL1, RTL4, SEZ6L, KCNA5, ESX1, SNCB, MKX, HS6ST3, PAX3, NEFL, LHX5, FAM135B, FGF5, HOXD13, FOXB1, POU4F3, ERN2, SOX3, POU3F4, KCNB1
Column: pgen.1001369.s012.xls-7_Biv-K27-K27-Gene_symbol

Genes (43): PTHLH, SCGB3A1, FAM3B, LTF, PRSS21, PPP1R14C, PLPP2, ESPN, OVOL1, ROBO3, IGF2BP2, BICDL2, TTYH1, TFF1, GALNT6, MUC4, ALOXE3, RASGEF1A, GATA3, HOOK1, SLC29A2, PAQR4, SLC5A1, EDN1, PADI2, SLC34A2, CRABP1, GJB3, MYO5B, CYP24A1, B4GALNT4, CPAMD8, EPS8L1, LRRC26, S100A9, RPL36A, CACNG4, LSR, TMEM61, BSPRY, TFAP2A, KRT19, EEF1A2
Column: pgen.1001369.s010.xls-CD24ExpHigh_K27-Symbol
Caption: CD24+ cells, whereas the reverse pattern was observed for CD24-high genes (Figure 3B and **Table S3**)  List of differentially expressed genes enriched in K27me3 or K4me3 histone modifications. The file contains four worksheets. (1) CD44-high/K27+ genes: genes highly expressed in CD44+ cells and K27-enriched in either or in both cell types. (2) CD44-high/K27- genes: genes highly expressed in CD44+ cells and not K27-enriched in either cell type. (3) CD24-high/K27+ genes: genes highly expressed in CD24+ cells and K27-enriched in either or in both cell types. (4) CD44-high/K27- genes: genes highly expressed in CD24+ cells and not K27-enriched in either cell type. Gene symbol, RefSeq ID, approved name, chromosomal location, and location within K27 bloc (Y = yes and N = No) are indicated.(0.19 MB XLS)  Click here for additional data file

Genes (381): BAMBI, ZNF823, TRPS1, MNMIP1, ABI1, VAMP8, PRR7, CARD10, TMEM63C, CHI3L1, ISG20, KRT15, SULT2B1, GLIPR1, STEAP3, MCCC2, JPT1, PPP2R5B, SLC6A14, FOLR1, ORMDL2, SHROOM3, MUC1, FHIP1A, NDUFA7, NMRAL1, TEP1, USP53, LURAP1L, HID1, TTC39A, GCA, RHOD, GDF5, HOMER2, DSC2, POLR2I, DTNA, ARRDC1, RARS1, TBC1D22B, MEAF6, TMEM63A, SERHL2, ADM2, RTKN, GRB7, KLF5, SPTBN2, CD151, KCNN4, SAA1, QSOX1, SEMA4B, FAAH, PLLP, TK1, ITGB4, SDC1, BARX2, IL32, LRSAM1, SDC4, SMS, SGSM2, DSP, CDH1, NTN4, JUP, GTF2IRD1, PML, ZNF274, LTA4H, CPNE7, ICA1, SEMA3B, MALL, ELAPOR1, STXBP2, DEFB1, CAPN2, SERPINA3, CD24, MPHOSPH6, GABRP, TM4SF18, TMEM102, ITGB8, C11orf52, SLC37A1, EPS8L2, GJB2, PERP, SLPI, MUS81, PRR14L, INAVA, MIEN1, MINK1, SLC44A4, ERBB3, WWC1, SDCBP2, MYEF2, FHIP2B, NHERF1, NBEAL2, S100A7, IRF6, PRSS22, BCAS4, DSG2, CD82, TUBG1, H1-0, CLDN1, ANXA1, SPINT2, LYN, C15orf62, CYB561, WFDC2, RASGEF1C, BATF, AGFG1, DTNB, CD47, PLXNB1, PICK1, ELMO3, LPAR2, PROM2, TPRKB, DAPP1, MPZL2, CCDC24, MISP, ROGDI, TDRD7, GMDS, SYT7, MED11, PATJ, CA12, SH3RF2, STX1A, DNAJC12, CSF3R, MUC5B, STC2, TM4SF1, SLMAP, CARHSP1, DDR1, APOBEC3B, ESRP2, KRT7, PAK1, KRT16, LYPD3, PRRG2, ACHE, LMTK3, CAMSAP3, SERINC2, DBNDD1, CAPN8, ITPKC, AZGP1, LRRC1, SDR16C5, FXYD3, EZR, SH3GLB2, ACOX3, PPP1R26, CCDC9B, CAPG, FAM110A, BBC3, LAMB3, NUDT14, MMP7, DAPK3, PDZK1IP1, SLC5A6, KLK10, CHMP4C, RAB17, CITED4, DMAC1, TMPRSS3, CDCP1, SMPD2, RASSF7, KRT8, CCDC167, CNKSR1, REEP6, RAB11FIP1, CYB5R2, ARFIP2, C2CD4A, FCSK, OFD1, PODXL, SQOR, SPEG, FGFBP1, CDC42EP1, EFNA1, ALS2CL, TFF3, ARHGEF16, VPS25, DHRS1, TOM1L1, S100A16, LRATD2, EPHA1, USP54, ZYX, HPCAL1, PI3, MUCL1, ARAP2, MYEOV, GMPR2, FDPS, LAMC2, TACSTD2, TTC19, NHSL3, LMNTD2, RAB24, NICOL1, DYNC2I2, ALDH1A3, CYP2R1, CRACR2B, TRAPPC6A, SEC14L2, BIRC3, TRIM29, SMIM29, C6orf15, SACK1H, ST14, KMT5C, RAP1GAP2, LRRFIP2, ZNF33A, AGTRAP, CIMAP1B, GLRX, GNA15, TJP3, RAC3, QDPR, COBL, RASAL1, PRKCZ, ARHGAP29, AP1G2, EDN2, CCDC61, TBC1D8, C1orf116, CASZ1, KRT18, ACADSB, NUDT12, TLR2, GMPPB, PIGR, RPS6KL1, IDH2, HCAR2, FAM241B, CCL20, CLDN7, ATP6V1B1, RPL5, PIGL, SPINT1, HMGA1, TENT5B, SLC25A10, CREB3L4, KIT, PLEKHG6, ERBB2, PLAAT4, MREG, HEBP2, TTC9, DUSP23, PTPRF, SOX9, CXCL17, TBC1D9B, TM7SF2, GBP3, RHOV, RPS19, ELF3, SNORC, MRPS10, MGST1, NCMAP, SPDEF, COXFA4L3, MUC16, NDUFB5, TMEM45B, S100A14, KLK5, VWA1, STOML1, POU2F3, RGS10, TMEM141, CALML5, BAIAP2L1, CHI3L2, RHPN1, RBM47, ZNF205, CGN, ANXA11, MYH9, TLE2, KLK8, FAN1, COQ4, SAA2, PLEKHN1, KIFC2, LDOC1, COX4I1, TOP6BL, SORD, TNF, AQP5, S100A10, NOD2, TPD52L1, CLDN4, THSD4, F12, PPP1R13L, SLC25A37, SOX10, CX3CL1, CSRP1, ALOX15B, NECTIN4, SLC11A2, ACSF2, CXCL16, ARSA, CLDN3, LEKR1, NDRG2, LAD1, EVPL, KRT80, RND1, PRSS8, N4BP1, GALE, KLK11, TMC6, AP1S1, LLGL2, ACY1, KLHDC7B, CCDC183, TPD52, KRTCAP3, MAP7
Column: pgen.1001369.s010.xls-CD24ExpHigh_K27--Symbol

Genes (158): LDB2, HEYL, FBXL7, TIMP3, NGFR, AXL, PAG1, ITGA7, COXFA4L2, TBX15, MAFA, HS3ST3A1, S1PR1, RHBDL3, THY1, PPP1R16B, OSR2, NPTX2, ITM2A, HAS1, OSR1, RAB33A, SFRP4, ADAMTS5, COL14A1, CHRDL1, BGN, FN1, TNFSF9, COL15A1, CD93, JAM3, CPXM1, LAMC3, NRP2, TNFRSF9, LBH, SMOC2, EFNB1, CACNA1C, MRGPRF, COL12A1, BEGAIN, GPR4, SNAI2, FNDC1, SAMD5, CDKN2A, CCND2, TBX2, ADAMTS8, SHOX2, MEDAG, FGF2, PRRX1, TNN, SPOCK2, HLX, SATB2, ZEB2, TBX18, VSTM4, CHST11, KLK1, THBD, CH25H, ELN, FBLN1, RAB3IL1, MFAP5, HOXC8, FEZ1, OLFM1, BDKRB1, TWIST1, VASH1, SULF1, LRRC4B, COL4A1, EGR2, SOBP, CNN1, DCN, EBF1, NID1, CHRD, ADGRD1, ZFHX4, IFI27, HBA2, EPAS1, IL10RA, EMX2, SIX2, DPYSL4, PTPRS, DACT3, ATP1B2, C1R, CNRIP1, NRN1, BASP1, FOXF2, EBF3, CRLF1, ADRA2C, MMP16, BMP6, AKAP12, EGFLAM, FXYD6, CTHRC1, MDGA1, CCDC3, FHL1, FOXF1, IL1B, TCF4, EN2, SLC17A7, TESC, ADCY2, COL1A1, UMPS, COL5A1, COL5A3, GPR25, GRID1, COL4A2, ITGA11, MAP1A, TSHZ3, PDE1B, PODN, HSPA12B, EPB41L3, IRF4, GFRA2, ECEL1, ADRA2A, FAT4, COL1A2, PEAR1, GPNMB, CDH11, NOVA1, WNT2, CACNA1G, EGFL7, GJC1, PDPN, ZEB1, CYP26B1, MSX1, MSC, TMEM100, PSD, PDE10A
Column: pgen.1001369.s010.xls-CD44ExpHigh_K27-Symbol

Genes (487): PTPN1, TNRC6C, USP11, INMT, VSIR, RASD2, SLC20A1, CHSY1, RTL5, PHLDB1, NFATC3, MAFG, TERF2IP, TNFRSF4, SERPINE1, QPRT, HLA-DPA1, C1orf216, PLPPR2, MAFB, IFI6, VIM, EMILIN1, SCN4A, JAK3, SETBP1, IL1R1, IGFBP4, PAMR1, MAN1A1, CXCL8, SPON1, JCHAIN, SPRY2, WTAP, LONRF2, ECM1, NDN, SYNGAP1, SGIP1, USP51, CFH, MAF, NR4A1, LTBP4, ACACB, CALU, ARHGAP24, RLF, LOXL1, GRK5, BAG2, ATP10D, CYGB, CELF2, CD3E, TRAM2, FAP, CD109, PHACTR2, KLHL26, EXPH5, HBB, A2M, CAV1, ATP13A3, CHST15, HLA-DPB1, TRPC1, PARD6G, ATP1B3, CDKN1A, CXCL12, SLAMF1, DTX4, UPP1, SLC1A3, SPRY4, PMP22, ZC3HAV1, TFPI, FMOD, MFAP4, HEG1, S1PR2, CD34, KLF9, ABLIM2, ST3GAL1, PDE4D, ETS1, VCAN, HSD17B11, ADAMTS7, BHLHE22, TRPV2, FAM171B, ACVRL1, OLFM2, MAPKAPK2, CEBPB, CCR7, AOC3, RXRA, TUBB2B, RHOBTB3, CAPN5, CBLB, CENPO, FTL, CPXM2, LGI4, AGPAT4, KCNJ8, HSPB2, PPP1R15B, PCNX1, PPARG, FAM180A, RCN3, CD302, VGLL3, IKZF4, DDR2, TNS1, CORO2B, F2RL2, CABLES2, LIMS3, MMP12, TNFAIP6, CILP, XYLT1, CST7, LAG3, ANKRD37, ZNF703, PKDCC, RAB21, METRNL, DPT, SEMA6B, ZFHX3, YPEL2, ACKR3, FKBP10, CRISPLD2, PLPP3, HMOX1, ZCCHC24, PLIN2, JADE1, SERPING1, CEBPA, COL6A3, ISLR, SV2A, INS-IGF2, EAF1, GASK1B, KCTD12, HIC1, SNTB2, ID1, C17orf58, DPYSL2, TBC1D2B, CREM, LARP6, COL5A2, ACSL4, CCL19, JARID2, FMNL3, PELI2, WDR86, SPARC, NR4A2, SERPINH1, ABL1, XIRP1, TGFBR2, IRF8, SLC7A8, ANXA5, ABCG1, AMOTL1, TRIML2, ITGA5, ABCA1, VCAM1, ADGRL4, NR2F2, KIAA0930, PCOLCE, KLHL15, MEIS2, UST, ATP8B2, CRY2, FOXN3, PTPRH, APOD, IL33R, ZDBF2, CYBRD1, CSF1, LDLRAD2, DLL1, SASH1, KANK2, GJA4, ITPRIP, ABL2, APOLD1, FBN1, DCBLD2, CPEB1, COL16A1, GAS6, ARL13B, PDK4, NFATC4, DCUN1D3, NUDT4, SLC41A1, CSF3, SKI, BTBD7, ADAMTS1, BAG3, RECK, ZNF548, CAMK1, GLA, CLMP, IL6, MMP19, EMP3, ASAP1, CLEC2B, HGF, BICC1, CFD, CNTFR, FYN, GPX3, PLVAP, MCC, PLEKHM2, TGFBI, LIFR, HSPB7, SEPTIN11, A4GALT, JAM2, SRPX, EFNB2, SLC35G2, AEBP1, MT2A, PDGFRB, MARVELD1, COL3A1, DSE, GDF11, MYLIP, MT1A, LIX1L, PDE4DIP, SH3PXD2B, MDFIC, PTGDS, BPNT2, CNTNAP1, SLC2A3, SDK1, NBL1, CYTH3, FBXO17, TIMP2, FST, FSTL1, TLE4, LOXL2, IGFBP7, ZNF331, BIN1, ADAMTS4, TIMP1, MMP3, CCN2, TAMALIN, CYP1B1, PRICKLE2, TARP, MAP1B, AGTR1, MRC2, CREB3L2, HSPG2, LCAT, OLFML2B, GLIS2, GFPT2, SPON2, SIK1, STRA6, SRGN, HOXB3, LHFPL6, NT5E, NRP1, LFNG, JAG1, ZNF503, DCHS1, ZCCHC14, RASA3, GCH1, CD248, TGFB3, PKD2, SMTNL2, LMCD1, HYCC1, ACVR2A, SOD3, HTRA3, MLXIP, NLGN2, SHF, LAMA4, CYTIP, PRPS1, SH3TC1, FZD4, SPRED1, C7, NIN, EDNRB, SDC2, PDGFA, SOCS2, IGFBP5, TSC22D3, MIMS1, CDC27, RGS3, EXT1, STK17B, ZBTB21, TMEM204, BMP2, ENPEP, SRGAP1, VWF, BOC, IGFBP6, WIPF1, RGS5, RASGRP2, NR4A3, ALDH1A2, SYDE1, RLIM, LGALS1, HSPA12A, ID3, IFITM1, CHST12, MEF2D, MAP2K1, TSKU, WTIP, APOE, PANX1, CTSL, RORA, IFI16, CD40, CDK17, IGF1, FOXO1, CLDN11, GAS7, ANGPTL2, IRAG1, MORC4, RGS16, ST3GAL2, PRELP, TLNRD1, SH2B3, LRP1, CXCL14, CACHD1, FABP4, RIPOR3, GJA1, TGFBR3, DACT1, DDIT4L, SLC7A6, PTGER4, SLC43A1, GPC3, CLIP3, FAM241A, MAP3K3, ANTXR1, PROCR, PLTP, CLEC3B, LBR, VASN, THBS2, CALHM2, PTGS2, LAMB1, PI16, SMIM3, AGAP3, DAB2, MGAT1, CRTAP, LSP1, OGN, HUNK, ARC, RFX2, MECP2, PLXDC1, PTGER3, TGFB1, GIMAP5, PAPPA, CCDC80, ZBTB16, GMFG, GEM, LPAR1, ANKH, ADSL, FGFR1, C1S, PPP1R3F, EPB41L2, NKD2, COL18A1, LRRC32, DAAM2, LTBP2, RAVER1, FRMD4A, ST3GAL5, RBBP8NL, FURIN, ENPP2, ABHD17B, IRAK3, CLIC2, KCNE4, FNIP2, FKBP7, MEPCE, ASB1, STXBP1, PRKAR1A, SH3PXD2A, DCLK1, LPIN2, MX2, RARRES2, MYLK, LUM, IFFO1, TOMM40, PKIG, PI4K2A, C4orf46, GNL3L, MMP2, ENTPD1, RELT, TUSC1, MXRA8
Column: pgen.1001369.s010.xls-CD44ExpHigh_K27--Symbol

Paper: PMC3080862 (part 2 of 2)
